Source: Rummagene, which extracts columns of genes from supplementary tables. Genes are given as human symbols even where the study used another organism, and not in the table's order.

Genes (9): OR10Q1, PCDH17, LYPD6B, GATA6, SLIT2, JADE2, SSRP1, DIPK2A, PSMC3IP
Column: 42003_2022_Article_3965.nxml--Gene_name
Caption: identified 17 differentially methylated sites (DMCs, adjusted p-value < 0.05), which are associated with **2**  The list of differentially-methylated CpGs (DMCs) at q-value < 0.05IFIT2;LIPASSRP1PSMC3IPATXN2L;RP11-1348G14.5LINC00504LIPA;IFIT5PCDH17OR10Q1PHF15HEBP1;HTR7P1;RP11-377D9.3LYPD6BSLIT2CATSPER2;PPIP5K1;CKMT1A;STRCGATA6C3orf58RP5-1029F21.3

Paper: PMC9684551
